Source: Rummagene, which extracts columns of genes from supplementary tables. Genes are given as human symbols even where the study used another organism, and not in the table's order.

Genes (7): ARHGEF7, CASP1, GTF2H4, SRFBP1, ST13, TP53, ZNF398
Column: elife-111494-supp1.pdf-7-P44

Paper: PMC13574338
